Paper: PMC7864037
Source: Rummagene, which extracts columns of genes from supplementary tables. Genes are given as human symbols even where the study used another organism, and not in the table's order.

Column: sensors-21-00682.nxml--WSD_Functions
Caption: the functions that are most important to workers. As discussed above and illustrated in **Table 1**  Wearable sensing devices’ (WSDs) functions and sensor technologiesPhysiological MonitoringF1F2F3F4Environmental SensingF5F6F7F8F9F10F11
Genes (9): F7, F10, F8, F3, F9, F5, F2, ATP5PF, F11
